Paper: PMC6785429
Source: Rummagene, which extracts columns of genes from supplementary tables. Genes are given as human symbols even where the study used another organism, and not in the table's order.

Column: MGG3-7-e00941-s001.docx-0-Gene
Caption: for 178 genes commonly used for diagnosing cardiovascular diseases were selected and analyzed (Table **S1**)  Click here for additional data file
Genes (176): AARS2 ABCC1 ABCC9 ACADS ACTC1 ACTN1 ACTN2 ACVRL1 ADRA2C ADRB1 AGTR2 AKAP9 ANGPT1 ANK2 ANKRD1 BAG3 BMP2 BMP4 BMPR1A BMPR1B BMPR2 BRAF CACNA1C CACNB2 CASQ2 CAV3 CBL CFTR COL11A2 COL6A1 CRYAB CSRP3 DES DMD DSC2 DSG2 DSG3 DSP DTNA EMD ENG ENPP1 EYA4 F12 F13A1 F2 F5 F7 F9 FADS1 FAM13A FGA FGB FGF2 FGFR1 FGFR2 FGG FHL2 FHOD3 FKTN GATAD1 GDF2 GLA GPD1L GSTM1 HABP2 HCN4 HLA-B HLA-DPB1 HRG HTR2B IFT172 ILK IREB2 JPH2 JUP KCNA5 KCNE1 KCNE2 KCNE3 KCNH2 KCNJ2 KCNJ5 KCNQ1 KRAS LAMP2 LDB3 LMNA MMP12 MTHFR MUC2 MUC5B MYBPC3 MYH6 MYH7 MYL2 MYL3 MYLK2 MYOZ2 MYPN NEXN NFKBIL1 NOS3 NRAS OBSCN PDLIM3 PIGA PKP2 PLAT PLG PLN PRKAG2 PROC PROCR PROS1 PSEN1 PSEN2 PTPN11 RAF1 RBM20 RYR2 SCD SCN1B SCN3B SCN4B SCN5A SCO2 SDHC SERPINA1 SERPINA10 SERPINA3 SERPINC1 SERPIND1 SFTPA1 SFTPA2 SGCD SHOC2 SLC16A9 SLC25A4 SLC6A4 SMAD1 SMAD2 SMAD3 SMAD4 SMAD5 SMAD6 SMAD7 SMAD9 SNTA1 SOD3 SOS1 TCAP TERT TFPI TGFB1 TGFB3 TGFBR2 THBD THBS1 TMEM43 TMEM70 TMPO TNF TNNC1 TNNC2 TNNI1 TNNI3 TNNT1 TNNT2 TNNT3 TPM1 TRPC6 TRPV4 TTN TTR VCL
